Gene lists read by software from the paper's tables and supplementary files (Rummagene). Names were converted to human gene symbols, whatever the organism studied; row order is not kept.

Genes (2027): DIDO1 CSNK1A1 PCM1 GTF2F2 MACROH2A1 ATG7 EDC3 ARHGDIA MDH2 SLC25A24 BTAF1 AAK1 NEDD1 RBM25 RUVBL1 PSAT1 POGZ SON SRRM1 VPS16 BCCIP SMCHD1 RRBP1 SCYL1 PDZD11 ARL1 TMEM87A PALM2AKAP2 AFG2A PSMB5 SH3BGRL2 MRPL39 TSN POLD1 RPL28 MARS1 PEX14 MRPS9 MAP4 RNPS1 SRSF11 FHL3 SIRT5 RAD23A TBC1D15 BCAT2 NFYC PRPSAP2 CKB MYO18A FH PDCL3 EIF6 DDX52 HYPK FTO AHSA1 FLOT1 PPP1R7 TXNRD1 AGO1 PICALM LSS CPVL ARIH2 HNRNPA1 NCAPG2 SKIC2 UGDH PPWD1 PTPN13 GPC3 PMPCB DCTD ELAPOR2 CTH SNX6 CDH2 UBR5 PGM3 STRIP1 SEPTIN11 XRN2 FRYL AMT PFN1 HEBP2 ATL3 NPEPPS PSMB6 CNOT1 PPIF VIRMA NAGLU DCTN2 RPRD1A PSME1 SLC7A1 VPS26C SERPINB1 CELF2 MAPKAPK2 RBBP5 ZC3H15 NAA25 WDR18 CDS2 GGCT TKT LARP4B NRBP1 ACSF2 PITRM1 NTMT1 PCYT2 CERT1 NUP50 NUP153 RELCH REEP5 FASTKD4 DYNC1LI2 RAP1B ADD3 TEX10 SLX9 TJP1 PTGES2 OLA1 MYO1B TMED5 MAP4K4 ATP2A2 TUBB SUGT1 PSPH NUP88 BPTF DKC1 ARFIP1 CHD7 DTYMK EIF3E IMMT HERC4 HUWE1 EIF4G2 TGOLN2 RPL10 PIK3C2A PTPRF CAMK2G EIF3M EIF3J HDGF COPS4 PREP UBE2I CPSF2 EFTUD2 MGME1 TCEA1 NUCKS1 DEK ANP32E RAB35 NANS FTSJ3 TGM2 THUMPD3 GTF3C3 ARPC2 EXOC4 HNRNPD NUP58 FUS FAF2 CORO1C PHPT1 SEL1L EPS15 OCLN PKN2 CTNNBL1 ALDH2 PCK2 BCKDHB ARID2 CCT2 CLINT1 WASHC2C PGM5 HADHB SNRNP70 SELENOF FRAS1 BPNT1 EMG1 NT5DC1 VRK1 AUH TKFC CBFB GORASP2 NAA35 SUMO1 MTOR SKP1 MTHFD1L HOOK1 SLC38A2 DDX49 YES1 PLEKHA7 MRPS5 ESD ACTN1 MCM7 WASF2 EPPK1 CC2D1A RMDN1 EIF2B3 PSMD5 EXOSC3 NME1 INTS10 LARP1 FAM120A NUP210 PXDN GBF1 MALT1 CLASP2 ERC1 APRT TOP2A PFKL ANXA11 ACADM WDR33 ACIN1 DAP3 NOL6 GLS MTA1 MIX23 YKT6 RRAS2 UTRN RPS19 AHCYL1 RPS10 FARSB PDLIM7 EED COPS7B MYL7 AHCY MCAT ITGB1BP2 SEH1L USO1 ECI2 UBE2S CTTN CUL5 RANBP1 RPLP1 MRPS18A ZMYM2 PCCB SNRPD2 ATXN2L PPP5C PSMC5 CASP3 GPS1 EARS2 GART SHMT1 USP7 CHCHD3 TRMT11 PRPSAP1 TBC1D5 SUPV3L1 CTSB CTDP1 TPD52L2 PKM UTP18 USP28 HNRNPH1 SSBP1 ANXA2 RPP40 YBX3 INTS8 KIF2C CPSF4 DDX50 KTN1 PLPBP EPHA2 ACSL1 MSH2 WRAP53 SMARCAD1 ZW10 DYNC1LI1 SNTA1 KLHL4 NEK9 RAB13 PABPC4 PSMC6 TOR1AIP2 ASCC2 ARPC4 TOLLIP PGGT1B PFN2 FCF1 GGA1 PHIP SCARB2 AKAP13 ITGB1 CHEK2 NFU1 NACA NUBP2 RCL1 RFC2 RAB18 AP2B1 LUC7L3 PAPOLA RPL10A SCP2 PRRC2C SIRAL1 QARS1 PLBD2 RPAP3 ARHGAP42 ADI1 NUP43 SEC63 CTNNA3 UTP6 RANGAP1 TRAPPC11 SCFD1 CRBN SEC11A POLB USP47 HAUS4 GMDS AP1S2 ALDH6A1 MRPL11 GSTCD PGM2 UBE2L3 KIF5C ADD1 SAE1 CAP2 BRD8 GSK3B DIMT1 RPS29 PPP6R3 ADAM17 PDHA1 OGT ELP3 RBM14 DIPK2A SEPHS1 XIRP1 LPP CHMP7 HNRNPL CSNK2B NUP205 PGD VDAC2 POLR1E PPT1 FUBP1 LONP1 TRIP13 TBC1D23 SRP54 EPB41L5 ETFA XRCC6 POGLUT3 UPF1 TLK1 NAA10 SPTLC2 ANKS1A OSTF1 CCDC134 ESYT2 PUDP RRM1 KARS1 ITGAV MAP2K4 TRA2A ENAH SRI RPL17 ASL ERAP1 VPS37B GINS3 NME4 RBBP9 THUMPD1 THY1 GM2A GLIPR2 PPP1CA SRRM2 CYB5A HM13 EEFSEC CWC27 LDHA UQCRB C1GALT1 DDX21 CUL4A GTF3C4 NASP ALPL PCNP TRMT1L PTPA TMEM165 CNPY3 LCMT1 ADISSP AFG3L2 M6PR PNO1 WDR1 MYOF HNRNPM PSMF1 ANO6 ARFGAP2 BTF3L4 MAP3K7 LZIC WDR46 SNX1 ATXN2 XTBD1 EPRS1 RBMX DHRS7 XRCC4 DDX39A PSMD13 EIF2A RPN2 MSH6 GRHPR BSDC1 PTPN2 ROR1 LAMB1 CORO7 MTDH SF3B1 CPT1A THOC1 RAB10 SIRT1 IMPDH2 RBP1 SH3PXD2B PFDN5 RAP1GDS1 DBN1 SMNDC1 HNRNPA3 ALDH4A1 ECH1 PRORP CIAPIN1 GCSH MDH1 NCLN MYL4 NEMF THOC3 TK1 ITGA5 SCAF4 SMARCB1 MAVS ANK2 MCU GNPAT SFSWAP SEC23A PIK3C3 CHD8 FADS1 EIF4A3 BKGD ENDOG MAD1L1 WDR75 NLE1 ILK HNRNPH3 ADD2 CPSF3 AGL USP48 GFM2 ODR4 AIMP2 NAA15 LAS1L PITPNA TP53BP1 PPFIBP1 MRPL43 VAV2 CDC27 GPX1 SH3GLB2 ILKAP TOMM34 STXBP4 MTMR6 ADRM1 PSMA5 ETHE1 MRPL21 PPFIA1 PPP2R5D MPDZ NOP9 PCMT1 LRSAM1 IDH3A FKBP9 GMPR2 GNL2 AGAP3 RNF2 CCT4 MYOZ2 PBDC1 THOC5 RIMOC1 COL1A1 RNASET2 CNN3 PSMD12 USP13 PRPF40A G3BP2 LHPP C1orf198 PLEC MED4 BAG6 BMS1 TBC1D13 PACS1 FIP1L1 SRP68 PPP1R12A SLC12A2 PDXDC1 MLEC AACS MKI67 USP39 STAT1 WTAP DHFR MBD1 METAP2 DFFA ACAD9 NPTN WDHD1 POP1 ALDH18A1 CDC42 UBE2C PTGR1 PIN4 QPRT MRPL58 EEF1E1 NOL11 PLAA ZNF185 PDLIM3 NDUFA2 NECAP2 PI4KA NSFL1C VAC14 EIF4A1 TAF15 NONO PACSIN2 ASNS PRKAR2B DDB2 P4HA2 UCHL5 APLP2 ZFAND6 PDCD6IP MID1 NDUFB6 ELMOD2 UNC45B PYCR3 MYBBP1A STIP1 UAP1L1 CFAP298 GYG1 AASS TRAPPC3 UTP15 WBP2 SAFB NME3 RPL13 ACAT1 RBM47 DDX55 INTS1 GTF3C5 MYO1D GRSF1 BAZ1A HNRNPU GLRX3 ARHGAP17 POLR2B HSDL2 ASPH CRAT IVNS1ABP TRIM33 COPB2 GSTZ1 GAMT XPNPEP1 EMC1 MMS19 SAP30BP PGRMC2 STMN1 WLS COPE FDPS FGFR1 CTNND1 CLUH STXBP2 PRCC LMNA CRELD2 NXN SEPTIN7 NDUFS2 SEC62 BZW1 NIP7 MRI1 EHMT2 POLA2 PALLD SPTBN2 BROX PTPRK PIP4K2C FDFT1 THRAP3 HADH TRIOBP DYNLT1 VPS26A ATP5PD NTPCR PTBP2 COX4I1 SCFD2 EHD3 RRP1 RAD23B SVIL ATXN10 PGRMC1 ATPAF1 ADPRS LDB1 USP15 GALM ARID3A CHMP5 NT5C2 MCM3 ATG3 RALGAPB SMS VPS28 UBQLN1 NXF1 SGPL1 PRKACA SEC16A EXOSC1 DDX3X SNRPG COLGALT1 MED1 ARID1A DNM2 ABCF1 PDHX RRP15 REXO4 PSMD4 SH3BGRL PPIA PCBD1 EMC4 RTN4 SCRN1 STK39 VASP PDCD6 GLUD1 RPL3 ISOC2 PSPC1 CALB2 CDK5RAP3 SND1 ITPR3 NDUFAF7 DAP U2AF2 MCCC2 SYNCRIP DTD1 ERAL1 WASHC5 COPZ1 OGA IGF2BP1 MYLK3 MYL6 CYFIP1 GAPVD1 CWC22 CALU ARMC10 NSUN2 DEGS1 SLC25A10 B4GALT1 PDIA6 SETDB1 NUP214 MANBA PIH1D1 SURF6 FBXO21 ZC2HC1A MTFR1L CANX MINPP1 SYNE2 RPL18 DIAPH1 HNRNPAB ARMC8 ACTR10 EHMT1 ITPA PRDX3 DPYSL3 MTX2 FBXO22 NAE1 SMARCD1 PTK2 OSTC PC MECR TACC3 PDCD11 DCTN3 TNNT2 DPPA4 MYL9 ELOB SRRT DHRS7B PPP2R5E IQGAP2 TXN AKR1A1 CAB39 RAE1 CHAF1B VSNL1 ALG5 SACM1L PAFAH1B1 CAP1 ATAD3B PDLIM5 FDXR CYP20A1 RPA2 ACLY PANK4 NAP1L1 PRMT5 RPL7 MRC2 MLH1 ME2 ATP6V1E1 NVL PGAM1 ELOC BID CIRBP PSMD9 HSD17B10 DSG2 DIABLO CCT8 SEC22B LSG1 YWHAB PARG DDX42 USP24 CHTOP PAFAH1B2 DYNLRB1 CRIP2 RPL13A DNAJC11 PAICS UBE2K GSTK1 TXNL1 NHP2 IDH2 FAM114A2 AHNAK CDCA2 CNOT12 CPSF7 IDE TCP1 HMGA1 DARS1 TRMT1 CMPK1 ATP6V0A1 SRPK2 SLC8A1 CNPY2 ECHDC1 TOP3A NOL10 PRKDC RBPMS MMAB NCAM1 PSMD1 PPP2R2A SLC4A7 ELP1 RBM27 CELF1 RAB1A TRIR UFM1 MPI STX8 SUCLG2 OGDH PYCR2 MYEF2 HACL2 GOPC HBS1L MXRA7 UTP14A COG7 HOMER1 NQO2 SKIC8 PELP1 AK2 OCIAD2 UBXN1 NCBP1 LRPPRC AP1M2 RPL31 EPHX1 TECR P4HA1 CNOT10 GPT2 GTPBP4 TPT1 CUL3 TIMCC CNBP SDCBP POLA1 ANAPC7 ZWILCH ABCB7 PRKCA PRIM2 EZR CNN1 IGSF3 ASPSCR1 TUBA4A PRKCI PTK7 HMGCL PLS3 RNF40 CYB5R2 CCT5 TMOD1 STAU2 CACYBP CYRIB HECTD1 POGLUT2 DDX46 NCAPG AP1B1 UQCR10 DCD ITGB5 HIBCH OAT ALDH7A1 DIS3 MAP2K6 STUB1 POLDIP3 CNN2 ETF1 NT5DC2 QNG1 EIF4G3 POLR3B GAPDH GLOD4 MRPS18B DRG2 VAPB ARVCF SMARCC2 USP5 DNAJC3 DNMT3A MYOM1 DCPH1 ARHGEF16 POFUT1 CLASP1 RFC3 VPS8 TIA1 EIF2AK2 AKAP12 URB2 ENOPH1 LYPLA1 ZNF532 MAP1B DESI2 HNRNPR DCTN1 TMX2 SMC1A TPP2 MAP2K1 BAG2 RO60 SSR4 DDX6 TPRKB POLR3C EIF2B4 TRMT6 RAB6A GGPS1 TTN OXSR1 PPP4R2 TRAP1 DERA SRP72 DBT SLC25A13 KYAT3 RETREG3 MICALL1 EPB41L3 PML PLCG1 CSE1L PSMD10 DNPEP DNAJC7 GOSR1 GATM USP19 STK3 DYNC1I2 UACA GOT2 IST1 PLCB3 EIF4ENIF1 EPS15L1 POLD3 DOCK1 CHORDC1 TPM2 RNGTT ARCN1 SRBD1 ACADVL EXOSC7 MFGE8 PDS5A CAMK2D ATP1A1 MYCBP2 PAXBP1 BCAT1 PLOD2 EXOSC8 NSL1 PIGT ATRX INTS13 DCTN4 METAP1 SETD3 FHL2 GTPBP1 ARHGEF7 ECHDC3 GSR MDN1 SRM TTI1 COPG2 IGF2BP2 DPP9 RAB34 ALDH9A1 UBAP2L UBE4B MDK NBAS EMD NDUFA12 XXYLT1 MTMR14 RDX SRSF5 MVD STAT3 XPR1 CCDC141 EML4 FBLN1 TRIM55 AK4 TBCD FNDC3B SLIRP CCT6A AIFM1 TXLNA KLC4 VPS53 JPT1 ATP6V1H SAFB2 UBAP2 DHX29 GOLGB1 UBA2 WDR74 EPHX2 SPTB RIC8A PWP1 PXN TMEM97 DNAJC2 PAAF1 CDKAL1 CDH1 KHDRBS1 NDUFA10 GATAD2A MRPS35 WDR77 VPS33A CNOT2 HK1 GLMN DROSHA WDR82 TRIM24 COL5A1 SNAP23 SNW1 PUS1 CYP51A1 NDUFB7 VBP1 TSLIG3A MTCH2 NSA2 MRE11 MAN2A1 RPL6 PRPS1 CWF19L1 RNF25 CAPNS1 SLTM TP53I11 PDCD5 ACAD8 CAMSAP1 FUBP3 DLGAP4 SORBS2 PSMC2 HIBADH DST ALCAM LRP2 HSPH1 KIF5B WNK1 LRBA MCAM MRPL37 FAHD1 EHBP1 OPA1 PRPF38B RPF2 ZC3H18 ACOX1 CTPS1 PLRG1 NUMA1 TCERG1 RAB12 FAM91A1 RPRD1B TRMT112 MATR3 MIOS UGGT1 FLNC GLYR1 HSPE1 NUP54 EXOC6B MTA3 SMPD4 ADPGK MRPS11 LSM14A MYO6 TBCE ABLIM1 THOC6 RABGAP1 GALNT7 SEPTIN2 OSBPL9 NDUFA5 ALDH5A1 FARP1 GNAI2 NDRG2 FERMT2 ANXA4 NRP1 NRDC SPG7 PAK4 DPH5 PMS2 NUDT5 CDK13 POLI NPM1 SDAD1 TRIP10 HSD17B4 NARS2 ARAP1 TPI1 CNDP2 HDHD5 ACTR3 ERO1A LASP1 DPF2 ACTL6A MTCH1 VTA1 FN1 ADSL AP2A2 NUP85 STRBP DLST TLN2 PFDN4 STRN4 SRA1 EXOC7 RBM28 SUGP1 DDX19A RCOR2 ACAP2 GFM1 AP3M1 PPP1R8 TXNDC9 DGLUCY AARS2 RBFA LIG3 IARS1 PAWR UBA3 LAMTOR4 PPIG CREBBP OS9 LUC7L SPTLC1 KLHL7 NCAPD3 NUP160 YAP1 BSG PBX1 PSMD6 PUS7 WARS1 TFB1M CTCF EOMES TIMM9 LAMTOR2 PRDX5 SLC1A5 ATP6V0A2 PMS1 UCHL3 LENG8 GCDH METTL1 CAD AFDN LLGL2 CDC73 AGPS COMMD4 ATE1 ECI1 PRKCSH TUBB6 PARD3 FLOT2 WDR45B TJP2 ARPC1A CCT3 ACSF3 NRP2 NEXN ADAM10 PTBP3 SDR39U1 CBR4 TXNL4A ERLEC1 TF ADSS2 LNPK TPM1 SARS2 SEPTIN10 ACAT2 ACADSB MTX1 RINT1 ATIC VPS29 TMED4 PRPF4 TLE3 FKBP3 MRPL15 DAXX SPC24 ACOX3 LMNB1 SYNPO2L STOML2 HDAC1 ELP2 PSMC3 BCL2L13 POFUT2 CARS2 TIMM50 ASCC3 TTC19 SNRPE PSMA1 DLAT SMARCA4 HNRNPC PFAS ACAA1 ABCD3 SEC24A HACD3 FKBP1A PSMB2 KDM1A EFL1 EMILIN2 ZC3H7B UBXN7 HMGA2 DNAJC13 ITCH TSG101 DHPS ALG1 PPCS ACOT9 CHP1 HAGH SLC25A12 IGF2BP3 SNRPD1 PRCP HDHD2 PMM2 NECTIN2 METTL3 ERP29 PPA2 DNMT1 TUBGCP3 LDB3 SEC24B WAPL NOC3L MNAT1 UPF2 SSR1 EPB41L2 RSF1 CRK DECR1 PPME1 IDH3G ZNF326 IDH3B TUFM MRPL47 PDK1 PPIL3 SUGP2 EIF4B XPO1 PPP2R1A REEP6 NUDCD2 TMED2 HNRNPK GCLC MCMBP RBM10 SPTAN1 PGLS TAF8 BCL7C ARHGEF10 NUP35 BDH2 RAN DARS2 CAST LDHB SEC13 FANCI HRC AIF1L MTHFD2 F11R STK26 TSFM PSME3 SRP9 ANAPC4 TRA2B NDUFA11 FSTL1 CCT7 HSD17B12 WIZ EMC3 SRP14 DLD SSRP1 NEBL LARP7 RFC5 REPS1 TFAM DNAJB11 RAVER1 TIAL1 PSMA6 DNAJB1 ERLIN2 PSME2 NCKIPSD VAPA PAFAH1B3 MAN2B1 LYPLA2 HP1BP3 ISYNA1 COL18A1 RPS3 CASK PAIP1 PRMT1 SF3A3 TCOF1 FAM114A1 RPS16 PFDN2 ACP1 CTBP1 ECPAS RHOA CUX1 MB CDC16 NOP2 NRF1 TLK2 KHSRP L2HGDH SS18 TUBGCP2 RNMT UNC45A CDV3 NCAPH PTPRA BRD3 ABHD10 MEMO1 HSPB7 LSM14B PRKAR1A SART1 BIRC6 AP3D1 RPS21 CCNB1 ARMC1 ATP5F1A CSNK2A2 LIMA1 SWAP70 ZMYND8 EIF4G1 BACC1 DHCR7 DNAJA3 LTA4H EEF1D HSPBP1 AAAS MRM3 RBM5 SPATS2L GTF2I FKBP4 TNRC6B DSP GSTO1 MSI1 APP FLAD1 GBA1 PROM1 HCFC1 NAPRT FOCAD SORT1 CHTF18 HNRNPA2B1 JAGN1 DNAJC21 ACTN2 EIF3B NUP155 FHL1 HMGCS1 PHB2 STX3 COG4 SURF4 LMCD1 SH3GLB1 MORF4L1 SCOC MPZL1 ARFIP2 SALL4 PPIH P3H1 SEPTIN8 SCAMP3 GNB1 EIF3L TRAPPC8 SMC2 UTP25 CPD ANXA6 PTGES3 DNAAF5 PFKP DUT NDUFV3 GAK INTS7 ROR2 BTF3 SDF4 FKBP5 COG5 ADA ZC3HC1 RNPEP THOP1 CAPZB RIF1 CDK1 HARS2 ARL6IP1 SH3KBP1 TOM1 RAB5B SRP19 SFPQ API5 ANAPC1 CA2 COPG1 MAP3K20 MTR AGRN PDS5B CTSC HS2ST1 PREB LSM12 PFKM SCRN2 GDI2 HK2 INTS15 INF2 MRPL4 PON2 ERCC2 EIF3I FREM2 FNBP1L ACSS3 RELA COG3 EXD2 KNTC1 DNM1L DNAJC17 PRKAR2A CASP6 RRP12 SH3GL1 VDAC3 RABL6 SPTBN1 CAPZA1 ENO3 ASH2L VCP DBNL MEST ATAD1 SNX3 NUDT1 TPM3 GIPC1 RFC1 GLB1 FKBP10 NUCB2 HMBS LAMA5 DHX37 SMYD1 SMARCD3 ITGA7 SLC7A5 ILF3 PGAM5 ADAR PTGR2 UTP4 HIF1AN UGCG INS SLC25A3 KPNB1 SLC25A1 EIF3K PPM1F SAP18 HACL1 ATP6V0D1 STAM ANKFY1 EMC2 PHB1 HARS1 TUBB3 GNA13 AGO2 USP11 OGFOD1 PAXIP1 STT3A WAC COPS8 RAB4A BRD4 LRRC40 KIF23 TXLNG ABI1 FNDC3A AP3B1 GIT2 INPPL1 COPS3 CCAR2 RSU1 ETFB ARFGAP1 BCAM NAPA APMAP PDHB APEH HDLBP DLG1 MAPK14 RPL15 ANXA5 PPP4C SF3B2 ABCC1 EMC8 PDLIM1 NAPG LYN PRP4K LPCAT1 ENO1 BAX CAPN2 PRKAG1 OXCT1 PEPD EIF2B5 CALD1 PRKRA ARSL VPS33B NNT PSMC1 LRRC1 ERBB2 CARMIL1 WDR6 PLCD1 DAZAP1 ATP5F1C WDR12 FANCD2 STRAP PTMS SMAD2 GANAB CRYZ POLR2E VCAN ELAC2 POR DNAJC10 HSP90AB1 TMX3 DICER1 RBPJ PEA15 NAA16 CD46 PAK1 QKI IGFBP2 PRPF6 MAU2 SALL2 TNPO3 FBLIM1 SMPDL3B SDHA VWA5A IBA57 SF1 RFTN1 EXOSC2 IWS1 NUDC ACTN4 ANKHD1 NT5C CTNNA1 SUMF2 YLPM1 ZC3HAV1 BIN1 HELLS USP10 SELENBP1 GGH CFDP1 LRRFIP1 MAIP1 EPHB2 PDPR MIPEP CNOT9 PUF60 STOM NUP98 VPS45 IRF3 NDUFS1 TMEM214 PCID2 PMPCA BCLAF1 ATP2C1 ADK IMPA1 PPP6C PDIA4 KDM3B PBXIP1 TRAPPC12 PPP2R1B IVD GLG1 PDXK RBM6 YWHAE RBM26 TUT1 CPOX HYOU1 NUP93 RPS3A WDR5 CEP170 OCIAD1 TPM4 MPST TBCA PASK KIDINS220 DNAJA1 PCCA KPNA1 GARS1 GALNT2 LRWD1 NDUFB9 DDX47 SERPINB6 SHMT2 YARS1 PPP4R3A ALDH3A2 C12orf57 BRAP DNMT3B DOCK7 MOV10 CLTA SLK NAXE PYCR1 MICOS13 NCOA5 ANK3 NOP16 METTL15 LARP4 CXADR SLC25A11 ZC3H14 TXNDC5 PPP1R21 UBE3A ERLIN1 ORC3 SEC23B RPA1 EXOSC10 SFXN1 ANKRD17 MBOAT7 ARL2 FADS2 SERPINB9 TOMM40 MSI2 VARS1 TM9SF4 PSME4 MIA3 WASHC4 SREK1 SMC4 CAPG RDH11 SRSF1 NUBP1 LARS1 FBN2 THYN1 ANKLE2 EIF2D NUDCD3 YTHDC2 RCN3 MRPL48 RANBP3 NOLC1 TARS1 SET WDR11 AKR1B1 ALDH16A1 NUDCD1 UGP2 VPS4B CTNNB1 LSM4 RPRD2 NHLRC2 ACO2 DPY30 NIPBL P4HB PCBP2 ARHGEF11 NAGK RANBP2 TATDN1 TNPO1 CRYAB ABHD11 AK3 DNPH1 C11orf58 PLEKHA5 CBR1 CSTF3 DPM1 RHOT2 EIF4E2 AP3S1 CD2AP RPS9 PSMD2 AIP HEXB ATF7IP BZW2 COX17 ITSN1 ASAH1 RUVBL2 GTPBP10 GRB2 PARN ARPC5L NIF3L1 CAND1 PSMC4 NIPSNAP2 RBM39 SUPT5H PES1 MAP2K2 PSIP1 PSMA4 DCAKD TBC1D4 PHGDH XPO4 CECR2 ADPRHL1 ZMYM3 SEPTIN9 IGF1R EXOSC9 DHX16 U2SURP SART3 SERBP1 CD276 GPI PDCD10 CHLSN KIFC1 TMPO PGM1 RBM34 VPS13C EWSR1 XPC ATP2B1 VPS35 PMVK CUL2 CD9 OPA3 AK1 ABHD12 FXR1 SMU1 ACP2 HEATR3 COMMD9 NELFE PRPF3 FLII RCSD1 EPB41 HSPA8 TFRC PITPNB MED23 SEC24D NCSTN
Column: 41467_2023_41558_MOESM14_ESM.xlsx-iPSC-TMT-gene-and-SEPEP-correla-Gene
Caption: most showed concordant alterations at gene and SEPEP levels (Fig. 5a and Supplementary Dataset **11**)  Supplemental Dataset 11

Paper: PMC10509223 (part 2 of 2)
